Paper: PMC5154015
Gene lists read by software from the paper's tables and supplementary files (Rummagene). Names were converted to human gene symbols, whatever the organism studied; row order is not kept.

Column: 13041_2016_Article_279.nxml--Unnamed_0
Caption: between splice isoforms or did not determine the expression of every ASIC subunit (Table **4**)  ASIC expression in the nervous systemASIC1ASIC1aASIC1bASIC2ASIC2aASIC2bASIC3ASIC4
Genes (4): ASIC1, ASIC2, ASIC3, ASIC4
